Gene lists read by software from the paper's tables and supplementary files (Rummagene). Names were converted to human gene symbols, whatever the organism studied; row order is not kept.

Genes (21): POMC, PDIA3, PTN, PLPP3, SPP1, B3GNT7, LIMCH1, CEMIP, DNAJB12, DIO2, SELENOK, PLK2, DEGS1, RGS7, COL1A2, CALB1, SIK1, EXOSC10, PDE10A, HSPA2, TSKU
Column: 1471-2164-15-220-S2.xls-microarray_qRT-PCR_comparison-target_genes; 1471-2164-15-220-S5.xls-PCR_primers-Gene_symbol
Caption: list is representative of a wide range of gene expression from lowest to highest (1.**2**)  Additional file 2Comparison of gene expression from microarray and qRT-PCR analyses. Excel file showing the level of expression and the statistical significances of selected genes for validation using qRT-PCR, as follows: ≤ 0.1 (†) 0.05 (*), 0.01 (**) 0.001 (***), not significant (ns)  Click here for file

Genes (272): DCN, MCFD2, KCNH1, ASRGL1, NDRG3, CD34, FILIP1L, SGO1, SLC41A3, FLVCR1, MANF, ATP2B1, GFPT1, NCALD, GPC4, RRBP1, EXOSC10, CCDC80, DOCK4, PROC, INPP5K, ACTB, HMOX2, PLPPR4, ZC3HAV1, SAR1A, LIMCH1, STEAP3, SLC41A2, SPARCL1, GEM, IDI1, KCNJ16, TSPAN7, HYOU1, PARM1, FZD1, COMT, CREM, HMGCR, ITPRID2, UBE2R2, ETS2, CCDC25, MKI67, ST6GAL1, AGR2, GLRX, KCNJ2, DERL3, GKN2, THSD7B, PLEK2, ETNK1, SLC68A1, NR2C1, SETBP1, ADAMTS1, P4HA1, NUP107, TSPAN6, SYTL4, OAT, MAP2K3, HTR1B, CLRN1, DUSP4, MSRB3, CISH, SRM, TTC4, EIF2A, AKR1B10, MEGF9, WSCD2, HEG1, CDYL, RHOB, SELENOK, GAL3ST2, DR1, YWHAQ, ARFGAP1, MMRN1, FGD6, B3GAT2, CALD1, FBXW4, FZD8, MFSD2A, ACTA1, ACTA2, RHOQ, SEMA6D, TNFAIP8, NABP1, FAM3C, WNT11, FICD, PLCD1, TMCC3, RET, CYP26A1, SYNGR3, MGAT4B, CARHSP1, GOLGA2, ACOT11, SGCE, CD55, ELL, DUSP1, B3GNT7, ST7, PDIA6, RXFP1, IFRD1, ERLEC1, TNFAIP2, MAFF, SH3BGRL3, KLF6, SAR1B, PATJ, IKBIP, SEC61G, NT5DC3, PRDX4, MAP3K15, CD82, PDE4B, DNAJB9, SLC7A5, SGK3, ERP29, TNFRSF6B, BPIFB6, SLC6A8, PID1, ZNRF2, HM13, TRAM1, RNF19A, SIK1, DNTTIP2, DUSP16, DLST, EIF2S1, OXSR1, GPSM1, SOCS4, NKAIN4, CRELD2, COG7, TSKU, GTF2A1L, GPC1, CALB1, RAB8A, PRKAR1A, ALDH1L2, RAB31, CA2, FAM114A1, CEMIP, HSPA4L, BDH1, IMPA2, PPP4R4, BTG1, COQ10B, HSP90B1, SLC35B1, GPR151, SEMA3C, MED13L, IGSF5, HSPA13, TC2N, NIPAL1, CDC42EP3, SGK1, GRIP2, PNPLA2, PACS2, P4HB, RGS7, BCL2, CCSER2, HMGCL, PLPP3, PASD1, HERPUD1, GREM1, WDR72, RCAN1, TRIP11, PDE10A, SPON1, ROR2, SLC2A1, TMTC1, PLK2, EXT1, KCNMA1, SCG2, SLC22A4, PLS1, SRPRA, DNAH5, OSBP2, PRKG2, ATP2B2, HS6ST2, MED12L, AHCYL2, EZR, PIGF, UNC13C, TBC1D1, EAF2, PENK, MATN2, RHOBTB3, UNC5B, COL21A1, CPNE4, COL1A2, FABP3, CLU, TOP1, FGF1, GFPT2, POMC, LDHA, SLC25A30, ERO1B, PDIA3, GNPNAT1, TOB1, ROS1, RUBCNL, ATP6V1C2, NDRG4, ATP2A3, UFM1, ODC1, KANK1, ALAS1, SPRY1, PCDH19, LY86, SLIT2, PDE3B, SSU72, INSIG1, PLXNB1, PDGFD, PTN, HSPA5, SPP1, SEL1L, PDE8A, SGSM1, SIK2, TSC22D2, MXD4, EPS8, NPNT, SLC19A2, DIO2, IMMP2L
Column: 1471-2164-15-220-S1.xls-BF0_01_overexpressed_probes-Unnamed_1
Caption: Gallus gallus Ensembl transcripts [28,29] and the reference genome (Gallus gallus genome, taxon ID: 903**1**)  Additional file 1Differentially expressed genes in hen uterus with calcifying shell. Excel file describing the annotated and non-annotated differentially expressed genes. Results were expressed as log 2 N/E ratio  Click here for file

Genes (51): MYOC, ARF5, TINAGL1, RAB35, CHRD, C1QTNF3, KRT20, UBA52, A2ML1, ARHGDIA, RTN4RL2, APOA1, GPX3, HBE1, KRT12, APOA4, CDH1, GSTM2, CLDN3, SPINT1, CDC42, S100A6, TUBB2A, ATP13A5, HAPLN3, HBG1, KRT8, PPY, MAN2A2, DMP1, ARF6, CST3, KRT15, COL18A1, PTGDS, TIMP2, ABI3BP, QRICH2, GNRHR, SERPING1, ACTN4, H2AC20, NPDC1, LDLR, HPX, GALNT6, COL10A1, MUC5B, KRT75, AMY1A, KRT4
Column: 1471-2164-15-220-S4.xls-not_present_on_array-Eggsghell_proteins_not_present_on_the_microarray
Caption: translated proteins arising from our transcriptomic study with those of published eggshell proteomic surveys [1**4**]  Additional file 4Comparison of the proteins derived from transcriptome analysis with those identified by proteomic studies of eggshell. Excel file presenting the already identified eggshell proteins not present on the microarray, present on microarray but not expressed, present on microarray and differentially expressed during shell calcification, and proteins present on microarray but not differentially expressed  Click here for file

Genes (33): TNC, STC2, GAL, STEAP4, TUBA3E, STC1, AMBP, F2, LOXL2, F9, RAB10, ALB, DNAJB11, TTR, ROBO1, TAAR5, APOH, CTSO, AHSG, SERPINC1, RAB8B, SERPIND1, VMO1, FSTL1, FGG, DSTN, FETUB, ST3GAL1, TIMP3, SIL1, AGT, OLFM4, EFEMP1
Column: 1471-2164-15-220-S4.xls-background_level-Eggshell_proteins_present_on_array_but_not_expressed_background_level_not_significant

Genes (39): PTN, HS6ST2, GAL3ST2, SLIT2, GKN2, CALB1, YWHAQ, POMC, EXT1, FAM3C, MATN2, CEMIP, NPNT, HSPA5, TSPAN7, GPC1, LY86, TSKU, CD82, GPC4, SEMA6D, EZR, PRDX4, ERLEC1, HSPA13, SPON1, CRELD2, ATP2B2, P4HB, B3GNT7, SRPRA, ST6GAL1, LDHA, CLU, SEMA3C, PENK, HYOU1, TSPAN6, SPP1
Column: 1471-2164-15-220-S4.xls-over-expressed-Eggshell_proteins_over-expressed_in_uterus_during_shell_calcification

Genes (19): METRNL, ASAP2, ACP3, ANXA1, SEMA3G, SOSTDC1, HAS2, COL1A2, SCUBE1, CA4, HGFAC, UXS1, CHST12, KRT19, COCH, FGB, CACHD1, KRT14, CDH2
Column: 1471-2164-15-220-S4.xls-under-expressed-Eggshell_proteins_under-expressed_in_uterus_during_shell_calcification

Genes (310): PTPRF, ADAMTS17, SERPINF2, HEXB, LIFR, SEMA5A, COL17A1, ANPEP, MAN1A1, HS3ST1, NPC2, KIAA1549, VWA1, IGFBP3, MGAT5, GAPDH, DSP, RCN2, ADA2, RPS13, TSPAN1, SNTN, BCHE, CAMK2D, ITM2A, POMGNT1, TGFBR3, OAF, LARGE2, ENTPD6, CLIC4, ANXA5, EXT2, ITGA6, HSPG2, SDF2L1, ASCC1, CRHBP, VILL, LTF, OLFML2A, PDCD6IP, SLC34A2, WFDC8, SDCBP, BSG, OGFOD3, CHID1, EEF1A1, HYAL1, ENO1, LDHB, FAT1, TUBB2B, MINPP1, APP, MSLN, CAPSL, AR, PSCA, FOLR1, RARRES1, ARRDC1, RHOA, CD34, GALNT12, DSC2, LGMN, ASS1, CHGA, FAM3D, PRDX1, DPP7, FGF19, MANBA, TPI1, TOR1B, THSD7A, PLXND1, LYZ, TENM4, SCG3, GTF2H4, TNR, CCN2, PLSCR1, TNXB, FUT9, PXDN, TUBB4B, C3, EFCAB14, FAM3B, DNASE2B, TUBA1C, XXYLT1, CAPN5, BMP1, MYO1C, NID1, POFUT2, GLG1, COL5A2, RAB5A, PTPRJ, COL6A2, PTPRS, ATRN, SEMA7A, RHOC, HSPA2, CDHR3, NUP54, FAM20B, HEXA, C4BPA, PTX3, GGH, CREB3L1, TNFRSF11B, SPINK7, RAC1, GLA, KRT75, RAB5B, KRT5, ACTL9, HBG2, RAP1A, GFRA3, SLC2A3, GSTA3, GNS, ANGPTL3, IL1RAP, ATP6AP1, IGFBP5, JUP, ADSS2, MESD, BPNT2, YWHAE, PPIB, TMC5, HSPA8, APOD, CLN5, MPZL2, PLOD2, ARSK, UCHL3, GSN, IGFBP1, PDCD6, RBM15B, PEF1, ANXA8, UFL1, YWHAZ, MEPE, ADAM28, LYG2, SULF2, NPY, H2AZ1, CPAMD8, S100A11, LAMB1, BDH2, DYNLRB1, IGF2R, B2M, VTN, QSOX1, CTSK, GNPTG, MDH2, NTS, DNAJC3, ANXA2, SERPINI1, COL1A1, TGFBI, MFGE8, AGA, MMP2, LRRC19, GALNT3, ACTN1, F8, FN1, MAN2B2, FUCA1, VNN1, RABL6, DKK3, EPHB2, TPPP3, CPE, ATP6AP2, MAN2A1, ST3GAL5, PTPRG, ANXA11, ARSA, MAN1B1, HSP90AA1, DYNLL1, LAMC1, PLOD1, MAPK1, GSTO1, MDH1, ADAM9, CTBS, COL2A1, RAB5C, NRP1, RBP4, PLA2G15, NPTX2, LAMA5, MELTF, CMPK1, TPCN2, PRADC1, NOTUM, MSMB, SORL1, CKB, SELENOF, GNB1, ARF1, TXN, SUMF1, NUCB2, VPS13B, PRDX6, ADPRH, GDI2, SLC38A10, CTSA, AGRN, ZNF511, EDIL3, CLC, SPARC, ARPC3, CLSTN3, TSG101, ERP44, BTD, ST3GAL6, CLSTN2, LY75, NTM, EEF1A2, JCHAIN, IGF2, PSAP, FURIN, BST1, RAB11B, GOLM2, GAS6, TMPRSS2, RGMA, CTSV, PROS1, STOM, GNAI2, GALC, HSP90AB1, COL3A1, FAM20C, ARPC4, PEBP1, PPT1, RPS27A, OSTM1, HPCA, FST, ASAH1, IGFBP7, FBLN1, CTSC, CTSD, GC, ITIH5, REG4, GNA11, B3GNT2, CR1L, NHLRC3, ENPEP, SERPINF1, PPM1L, HSPE1, DENND6A, SDF4, CANT1, NEO1, CCN1, CD9, PLTP, CTSB, ST14, CHST6, PKM, VSNL1
Column: 1471-2164-15-220-S4.xls-not_differentialy_expressed-Eggshell_proteins_not_differentially_expressed_in_uterus_during_shell_calcification

Genes (16): ATP2B2, ATP2B1, STEAP3, ATP6V1C2, KCNH1, ATP2A3, CA2, SLC25A30, CALB1, NKAIN4, NIPAL1, SLC41A3, KCNJ2, KCNMA1, KCNJ16, SLC41A2
Column: 1471-2164-15-220.nxml--Gene_symbol
Caption: shell formation and occurs across the uterine cells. It is notable that amongst the 30**2**  Proteins associated with ion transport and calcium transferCALB1ATP2A3ATP2B1ATP2B2CA2SLC41A2NIPAL1SLC41A3ATP6V1C2KCNH1KCNJ2KCNJ16KCNMA1NKAIN4STEAP3SLC25A30

Paper: PMC3999959
